Source: Rummagene, which extracts columns of genes from supplementary tables. Genes are given as human symbols even where the study used another organism, and not in the table's order.

Genes (39): ATF7IP, ATR, ATRX, CACNA1A, CARD11, CCND1, CDKN2A, CEBPA, CHD3, CHD4, CHD8, COL5A1, CREBBP, DMD, EEF2, EP300, EPAS1, ERBB4, FLNA, FOXA2, GNAS, GRIN2D, HUWE1, IL6ST, IRF2, KDM5C, KEL, KIF1A, KIT, KRAS, MACF1, MYH9, NF1, NOTCH1, POLE, SMAD4, SMARCA4, SPTA1, TP53
Column: CTM2-12-e670-s001.xls-Table_S2-Table_S2_The_mutation_rates_for_all_assessed_driver_genes
Caption: 7377 genes, and 5451 synonymous somatic mutations were identified in 3740 genes (supplementary Table **S1**)  Supporting Information  Click here for additional data file

Genes (39): AJUBA, APOB, ATM, BCOR, CDK4, CNOT9, CTCF, CUL3, CYLD, DICER1, DNMT3A, EIF1AX, ERBB3, FGFR1, FUBP1, GTF2I, HGF, HRAS, KLF5, KMT2A, KMT2B, KMT2C, KMT2D, LATS1, LATS2, LZTR1, MAP2K4, MAP3K1, MED12, MGA, MLH1, MYC, NCOR1, NSD1, NUP93, PBRM1, PDGFRA, RPS6KA3, SMARCA1
Column: CTM2-12-e670-s001.xls-Table_S2-Unnamed_2
Caption: 7377 genes, and 5451 synonymous somatic mutations were identified in 3740 genes (supplementary Table **S1**)  Supporting Information  Click here for additional data file

Genes (39): ABL1, ACVR2A, ALB, APC, ARHGAP35, ARID5B, AXIN1, AXIN2, BAP1, CD79B, CDH1, CDK12, CNBD1, CTNND1, DIAPH2, EGR3, ELF3, EPHA2, NF2, NUP133, PGR, PIK3R1, PLCB4, PMS2, POLQ, PTCH1, PTEN, PTPDC1, RASA1, RBM10, RET, SETD2, SF1, SIN3A, TBX3, TSC2, USP9X, WT1, ZFHX3
Column: CTM2-12-e670-s001.xls-Table_S2-Unnamed_4
Caption: 7377 genes, and 5451 synonymous somatic mutations were identified in 3740 genes (supplementary Table **S1**)  Supporting Information  Click here for additional data file

Genes (39): EPHA3, ERBB2, ERCC2, FAT1, FBXW7, GNA13, GNAQ, H1-4, IDH2, INPPL1, JAK3, KDM6A, KEAP1, MSH2, MUC6, MYCN, PAX5, PHF6, PIK3CG, POLRMT, PTPRC, RAF1, RARA, RUNX1, SCAF4, SETBP1, SF3B1, SMC1A, SMC3, SOX9, TCF12, TENT5D, TLR4, TNFAIP3, TRAF3, TXNIP, UNCX, ZCCHC12, ZNF750
Column: CTM2-12-e670-s001.xls-Table_S2-Unnamed_6
Caption: 7377 genes, and 5451 synonymous somatic mutations were identified in 3740 genes (supplementary Table **S1**)  Supporting Information  Click here for additional data file

Genes (8): TAS2R14, TAS2R19, TAS2R20, TAS2R30, TAS2R31, TAS2R43, TAS2R46, TAS2R50
Column: CTM2-12-e670-s001.xls-Table_S3-Unnamed_25
Caption: 7377 genes, and 5451 synonymous somatic mutations were identified in 3740 genes (supplementary Table **S1**)  Supporting Information  Click here for additional data file

Genes (33): ADAP1, AMZ1, BRAT1, CARD11, CHLSN, CHST12, COX19, CYP2W1, DNAAF5, EIF3B, ELFN1, FAM20C, GET4, GNA12, GPER1, GPR146, INTS1, IQCE, LFNG, MAD1L1, MAFK, MICALL2, MRM2, NUDT1, PDGFA, PRKAR1B, PSMG3, SNX8, SUN1, TMEM184A, TTYH3, UNCX, ZFAND2A
Column: CTM2-12-e670-s001.xls-Table_S3-Unnamed_37
Caption: 7377 genes, and 5451 synonymous somatic mutations were identified in 3740 genes (supplementary Table **S1**)  Supporting Information  Click here for additional data file

Genes (52): ADCK5, ARHGAP39, BOP1, C8orf82, CATSPERQ, CCDC166, CPSF1, CYC1, DGAT1, EEF1D, EPPK1, EXOSC4, FBXL6, FOXH1, GFUS, GPAA1, GPT, GRINA, HGH1, HSF1, IQANK1, KIFC2, LRRC14, LRRC24, MAF1, MAPK15, MROH1, NAPRT, NRBP2, OPLAH, PARP10, PLEC, PPP1R16A, PUF60, PYCR3, RECQL4, SACK1H, SCRIB, SCRT1, SCX, SHARPIN, SLC33A2, SLC39A4, SLC52A2, SPATC1, TIGD5, TONSL, VPS28, WDR97, ZFTRAF1, ZNF623, ZNF707
Column: CTM2-12-e670-s001.xls-Table_S3-Unnamed_39
Caption: 7377 genes, and 5451 synonymous somatic mutations were identified in 3740 genes (supplementary Table **S1**)  Supporting Information  Click here for additional data file

Genes (43): ACTG1, ALYREF, ANAPC11, ARHGDIA, ARL16, ASPSCR1, BAHCC1, BAIAP2, CCDC137, CCDC57, CHMP6, DCXR, DUS1L, FAAP100, FASN, FSCN2, GCGR, GPS1, HGS, LMTK1, LRRC45, MAFG, MCRIP1, MRPL12, MYADML2, NDUFAF8, NOTUM, NPB, NPLOC4, OXLD1, P4HB, PCYT2, PDE6G, PPP1R27, PVALEF, PYCR1, RAC3, RFNG, SIRT7, SLC25A10, SLC38A10, TEPSIN, TSPAN10
Column: CTM2-12-e670-s001.xls-Table_S3-Unnamed_41
Caption: 7377 genes, and 5451 synonymous somatic mutations were identified in 3740 genes (supplementary Table **S1**)  Supporting Information  Click here for additional data file

Genes (6): PCDHA10, PCDHA5, PCDHA6, PCDHA7, PCDHA8, PCDHA9
Column: CTM2-12-e670-s001.xls-Table_S3-Unnamed_42
Caption: 7377 genes, and 5451 synonymous somatic mutations were identified in 3740 genes (supplementary Table **S1**)  Supporting Information  Click here for additional data file

Genes (14): IFNA1, IFNA10, IFNA13, IFNA14, IFNA16, IFNA17, IFNA2, IFNA21, IFNA4, IFNA5, IFNA6, IFNA7, IFNA8, KLHL9
Column: CTM2-12-e670-s001.xls-Table_S3-Unnamed_43
Caption: 7377 genes, and 5451 synonymous somatic mutations were identified in 3740 genes (supplementary Table **S1**)  Supporting Information  Click here for additional data file

Genes (22): BCAR1, CLEC18B, CTRB1, CTRB2, DHODH, DHX38, FA2H, GLG1, HP, HPR, IST1, LDHD, MLKL, PKD1L3, PMFBP1, PSMD7, RFWD3, TXNL4B, WDR59, ZFHX3, ZFP1, ZNRF1
Column: CTM2-12-e670-s001.xls-Table_S3-Unnamed_46
Caption: 7377 genes, and 5451 synonymous somatic mutations were identified in 3740 genes (supplementary Table **S1**)  Supporting Information  Click here for additional data file

Genes (338): ABHD8, ACP5, ADGRE2, ADGRE3, ADGRL1, AKAP8, AKAP8L, ANGPTL6, ANGPTL8, ANKLE1, ANO8, AP1M1, AP1M2, ARMC6, ARRDC2, ASF1B, ATG4D, ATP13A1, B3GNT3, BABAM1, BEST2, BORCS8, BORCS8-MEF2B, BRD4, BRME1, BST2, C19orf38, C19orf44, C19orf53, C19orf67, CACNA1A, CALR, CALR3, CARM1, CASP14, CC2D1A, CCDC124, CCDC159, CDC37, CDKN2D, CERS1, CHERP, CIB3, CILP2, CLEC17A, CNN1, COL5A3, COLGALT1, COMP, COPE, CPAMD8, CRLF1, CRTC1, CYP4F11, CYP4F12, CYP4F2, CYP4F22, CYP4F3, CYP4F8, DAND5, DCAF15, DDA1, DDX39A, DDX49, DHPS, DNAJB1, DNASE2, DNM2, DNMT1, DOCK6, ECSIT, EIF3G, ELAVL3, ELL, ELOF1, EPHX3, EPOR, EPS15L1, F2RL3, FAM32A, FARSA, FBXL12, FBXW9, FCHO1, FDX2, FKBP8, GADD45GIP1, GATAD2A, GCDH, GDF15, GET3, GIPC1, GMIP, GTPBP3, HACL2, HAPLN4, HAUS8, HOMER3, HOOK2, HSH2D, ICAM1, ICAM3, ICAM4, ICAM5, IER2, IFI30, IL12RB1, IL27RA, ILF3, INSL3, IQCN, ISYNA1, JAK3, JUNB, JUND, KANK2, KCNN1, KEAP1, KLF1, KLF2, KLHL26, KRI1, KXD1, LDLR, LPAR2, LRRC25, LSM4, LYL1, MAN2B1, MAP1S, MAST1, MAST3, MAU2, MBD3L1, MED26, MEF2B, MPV17L2, MRI1, MRPL34, MRPL4, MUC16, MVB12A, MYO9B, NACC1, NANOS3, NCAN, NDUFA13, NDUFB7, NFIX, NIBAN3, NOTCH3, NR2C2AP, NR2F6, NWD1, NXNL1, OCEL1, ODAD3, OLFM2, OR10H1, OR10H2, OR10H3, OR10H4, OR10H5, OR1I1, OR1M1, OR7A10, OR7A17, OR7A5, OR7C1, OR7C2, OR7D2, OR7D4, OR7E24, OR7G1, OR7G2, OR7G3, P2RY11, PALM3, PBX4, PDE4A, PDE4C, PGLS, PGLYRP2, PGPEP1, PIK3R2, PIN1, PKN1, PLPPR2, PLVAP, PODNL1, PPAN, PPAN-P2RY11, PRDX2, PRKACA, PRKCSH, PTGER1, QTRT1, RAB3A, RAB3D, RAB8A, RAD23A, RASAL3, RAVER1, RDH8, REX1BD, RFX1, RFXANK, RGL3, RLN3, RNASEH2A, RPL18A, RPSA2, RTBDN, S1PR2, S1PR5, SAMD1, SHFL, SIN3B, SLC1A6, SLC25A42, SLC27A1, SLC35E1, SLC44A2, SLC5A5, SMARCA4, SMIM7, SPC24, SSBP4, STX10, SUGP1, SUGP2, SWSAP1, SYCE2, SYDE1, TECR, TEKTL1, TIMM29, TM6SF2, TMED1, TMEM161A, TMEM205, TMEM221, TMEM38A, TMEM59L, TNPO2, TPM4, TRIR, TRMT1, TSPAN16, TSSK6, TYK2, UBA52, UBL5, UNC13A, UPF1, USE1, USHBP1, WDR83, WDR83OS, WIZ, YIPF2, YJEFN3, YJU2B, ZGLP1, ZNF100, ZNF101, ZNF121, ZNF136, ZNF14, ZNF177, ZNF20, ZNF208, ZNF253, ZNF254, ZNF257, ZNF266, ZNF317, ZNF333, ZNF426, ZNF429, ZNF43, ZNF430, ZNF431, ZNF433, ZNF439, ZNF44, ZNF440, ZNF441, ZNF442, ZNF443, ZNF486, ZNF490, ZNF491, ZNF492, ZNF493, ZNF506, ZNF559, ZNF559-ZNF177, ZNF560, ZNF561, ZNF562, ZNF563, ZNF564, ZNF625, ZNF626, ZNF627, ZNF653, ZNF675, ZNF676, ZNF681, ZNF682, ZNF69, ZNF699, ZNF700, ZNF708, ZNF709, ZNF714, ZNF724, ZNF726, ZNF728, ZNF729, ZNF730, ZNF737, ZNF738, ZNF763, ZNF791, ZNF799, ZNF823, ZNF844, ZNF846, ZNF85, ZNF878, ZNF90, ZNF91, ZNF93, ZNF98, ZNF99, ZSWIM4
Column: CTM2-12-e670-s001.xls-Table_S3-Unnamed_49
Caption: 7377 genes, and 5451 synonymous somatic mutations were identified in 3740 genes (supplementary Table **S1**)  Supporting Information  Click here for additional data file

Genes (20): ANHX, ANKLE2, CHFR, DDX51, FBRSL1, GALNT9, GOLGA3, LRCOL1, NOC4L, P2RX2, PGAM5, POLE, PXMP2, ZNF10, ZNF140, ZNF26, ZNF268, ZNF605, ZNF84, ZNF891
Column: CTM2-12-e670-s001.xls-Table_S3-Unnamed_52
Caption: 7377 genes, and 5451 synonymous somatic mutations were identified in 3740 genes (supplementary Table **S1**)  Supporting Information  Click here for additional data file

Genes (20): ADAM8, ADGRA1, CALY, CFAP46, DPYSL4, ECHS1, FUOM, INPP5A, JAKMIP3, KNDC1, LRRC27, NKX6-2, PAOX, PRAP1, PWWP2B, STK32C, TUBGCP2, UTF1, VENTX, ZNF511
Column: CTM2-12-e670-s001.xls-Table_S3-Unnamed_53
Caption: 7377 genes, and 5451 synonymous somatic mutations were identified in 3740 genes (supplementary Table **S1**)  Supporting Information  Click here for additional data file

Genes (42): ABCC9, AEBP2, ARHGDIB, ART4, C12orf60, C2CD5, CAPZA3, CMAS, DERA, EPS8, ERP27, ETNK1, GOLT1B, GYS2, H2AJ, H4C16, IAPP, KCNJ8, LDHB, LMO3, MGP, MGST1, PDE3A, PDE6H, PIK3C2G, PLCZ1, PLEKHA5, PTPRO, PYROXD1, RECQL, RERG, RERGL, SLC15A5, SLCO1A2, SLCO1B1, SLCO1B3, SLCO1C1, SMCO3, SPX, ST8SIA1, STRAP, WBP11
Column: CTM2-12-e670-s001.xls-Table_S3-Unnamed_54
Caption: 7377 genes, and 5451 synonymous somatic mutations were identified in 3740 genes (supplementary Table **S1**)  Supporting Information  Click here for additional data file

Genes (65): FOLH1, LRRC55, NUP160, OR10AG1, OR4A15, OR4A16, OR4A47, OR4A5, OR4B1, OR4C11, OR4C12, OR4C13, OR4C15, OR4C16, OR4C3, OR4C45, OR4C46, OR4C6, OR4P4, OR4S1, OR4S2, OR4X1, OR4X2, OR5AK2, OR5AP2, OR5AR1, OR5AS1, OR5D13, OR5D14, OR5D16, OR5D18, OR5F1, OR5I1, OR5J2, OR5L1, OR5L2, OR5M1, OR5M10, OR5M11, OR5M3, OR5M8, OR5M9, OR5T1, OR5T2, OR5T3, OR5W2, OR8H1, OR8H2, OR8H3, OR8I2, OR8J1, OR8J3, OR8K1, OR8K3, OR8K5, OR8U1, OR8U3, OR8U8, OR9G1, OR9G4, PTPRJ, TRIM48, TRIM49B, TRIM51, TRIM64C
Column: CTM2-12-e670-s001.xls-Table_S3-Unnamed_55
Caption: 7377 genes, and 5451 synonymous somatic mutations were identified in 3740 genes (supplementary Table **S1**)  Supporting Information  Click here for additional data file

Genes (9): A1CF, ASAH2, ASAH2B, CSTF2T, DKK1, MBL2, PCDH15, PRKG1, SGMS1
Column: CTM2-12-e670-s001.xls-Table_S3-Unnamed_59
Caption: 7377 genes, and 5451 synonymous somatic mutations were identified in 3740 genes (supplementary Table **S1**)  Supporting Information  Click here for additional data file

Genes (186): ABCA7, ABHD17A, ACER1, ACSBG2, ADAMTSL5, ADAT3, ALKBH7, AMH, ANKRD24, AP3D1, APBA3, APC2, ARHGAP45, ARID3A, ARRDC5, ATCAY, ATP5F1D, ATP8B3, AZU1, BSG, BTBD2, C19orf25, C2CD4C, CACTIN, CAPS, CATSPERD, CBARP, CDC34, CELF5, CFD, CHAF1A, CIMAP1D, CIRBP, CLPP, CNN2, CREB3L3, CSNK1G2, DAPK3, DAZAP1, DIRAS1, DOHH, DOT1L, DPP9, DUS3L, EBI3, EEF2, EFNA2, ELANE, FAM174C, FEM1A, FGF22, FSD1, FSTL3, FUT3, FUT5, FUT6, FZR1, GADD45B, GAMT, GIPC3, GNA11, GNA15, GNG7, GPX4, GRIN3B, GTF2F1, GZMM, HCN2, HDGFL2, HMG20B, HSD11B1L, IZUMO4, JSRP1, KDM4B, KHSRP, KISS1R, KLF16, LINGO3, LMNB2, LONP1, LRG1, LSM7, MADCAM1, MAP2K2, MATK, MBD3, MED16, MEX3D, MFSD12, MICOS13, MIDN, MIER2, MISP, MKNK2, MLLT1, MOB3A, MPND, MRPL54, MYDGF, NCLN, NDUFA11, NDUFS7, NFIC, NMRK2, NRTN, OAZ1, ONECUT3, OR4F17, PALM, PCSK4, PEAK3, PIAS4, PIP5K1C, PLEKHJ1, PLIN3, PLIN4, PLIN5, PLK5, PLPP2, PLPPR3, POLR2E, POLRMT, PRR22, PRSS57, PRTN3, PSPN, PTBP1, PTPRS, R3HDM4, RANBP3, RAX2, REEP6, REXO1, RFX2, RNF126, RPL36, RPS15, S1PR4, SAFB, SAFB2, SBNO2, SCAMP4, SEMA6B, SF3A2, SGTA, SH3GL1, SHC2, SHD, SIRT6, SLC25A41, SLC39A3, SMIM24, SPMAP2, SPPL2B, STAP2, STK11, TBXA2R, TCF3, TEKTIP1, THOP1, TICAM1, TIMM13, TINCR, TIPE1, TJP3, TLE2, TLE5, TLE6, TMEM259, TMIGD2, TMPRSS9, TPGS1, UBXN6, UHRF1, UQCR11, VMAC, WDR18, YJU2, ZBTB7A, ZFR2, ZNF554, ZNF555, ZNF556, ZNF57, ZNF77, ZNRF4
Column: CTM2-12-e670-s001.xls-Table_S3-Unnamed_62
Caption: 7377 genes, and 5451 synonymous somatic mutations were identified in 3740 genes (supplementary Table **S1**)  Supporting Information  Click here for additional data file

Genes (80): ABCG1, ADARB1, AGPAT3, AIRE, C21orf58, C2CD2, CBS, CFAP410, COL18A1, COL6A1, COL6A2, CRYAA, CSTB, DIP2A, DNMT3L, FAM3B, FTCD, GATD3, HSF2BP, ICOSLG, ITGB2, KRTAP10-1, KRTAP10-10, KRTAP10-11, KRTAP10-12, KRTAP10-2, KRTAP10-3, KRTAP10-4, KRTAP10-5, KRTAP10-6, KRTAP10-7, KRTAP10-8, KRTAP10-9, KRTAP12-1, KRTAP12-2, KRTAP12-3, KRTAP12-4, LRRC3, LSS, MCM3AP, MX1, MX2, NDUFV3, PCBP3, PCNT, PDE9A, PDXK, PFKL, PKNOX1, POFUT2, PRDM15, PRMT2, PTTG1IP, PWP2, RIPK4, RRP1, RRP1B, RSPH1, S100B, SIK1, SLC19A1, SLC37A1, SLX9, SPATC1L, SUMO3, TFF1, TFF2, TFF3, TMPRSS2, TMPRSS3, TRAPPC10, TRPM2, TSPEAR, U2AF1, UBASH3A, UBE2G2, UMODL1, WDR4, YBEY, ZBTB21
Column: CTM2-12-e670-s001.xls-Table_S3-Unnamed_63
Caption: 7377 genes, and 5451 synonymous somatic mutations were identified in 3740 genes (supplementary Table **S1**)  Supporting Information  Click here for additional data file

Genes (61): ACSF3, ANKRD11, APRT, BANP, C16orf95, CA5A, CBFA2T3, CDH15, CDK10, CDT1, CHMP1A, CIBAR2, CLMB, COX4I1, CPNE7, CTU2, CYBA, DBNDD1, DEF8, DPEP1, DRC4, EMC8, FANCA, FBXO31, FOXC2, FOXF1, FOXL1, GALNS, GINS2, GSE1, IL17C, IRF8, JPH3, KIAA0513, KLHDC4, MAP1LC3B, MC1R, MTHFSD, MVD, PABPN1L, PIEZO1, PRDM7, RNF166, RPL13, SLC22A31, SLC7A5, SNAI3, SPATA2L, SPATA33, SPG7, SPIRE2, TCF25, TRAPPC2L, TUBB3, VPS9D1, ZC3H18, ZCCHC14, ZFPM1, ZNF276, ZNF469, ZNF778
Column: CTM2-12-e670-s001.xls-Table_S3-Unnamed_65
Caption: 7377 genes, and 5451 synonymous somatic mutations were identified in 3740 genes (supplementary Table **S1**)  Supporting Information  Click here for additional data file

Genes (164): ABHD14A, ABHD14A-ACY1, ABHD14B, ACY1, ALAS1, ALS2CL, AMIGO3, AMT, APEH, ARIH2, ATRIP, BAP1, BSN, C3orf18, C3orf62, CACNA1D, CACNA2D2, CAMKV, CAMP, CCDC12, CCDC51, CCDC71, CCR1, CCR2, CCR3, CCR5, CCRL2, CDC25A, CDHR4, CELSR3, CHDH, CIMIP7, CISH, COL7A1, CRIPTO, CSPG5, CYB561D2, DAG1, DALRD3, DCAF1, DCP1A, DHX30, DNAH1, DOCK3, DUSP7, ELP6, FBXW12, GLT8D1, GLYCTK, GMPPB, GNAI2, GNAT1, GNL3, GPR62, GPX1, GRM2, HEMK1, HYAL1, HYAL2, HYAL3, IFRD2, IHO1, IL17RB, IMPDH2, INKA1, IP6K1, IP6K2, IQCF1, IQCF2, IQCF3, IQCF5, IQCF6, ITIH1, ITIH3, ITIH4, KIF9, KLHDC8B, KLHL18, LAMB2, LRRC2, LSMEM2, LTF, MANF, MAP4, MAPKAPK3, MON1A, MST1, MST1R, MUSTN1, MYL3, NBEAL2, NCKIPSD, NDUFAF3, NEK4, NICN1, NISCH, NME6, NPRL2, NT5DC2, P4HTM, PARP3, PBRM1, PCBP4, PFKFB4, PHF7, PLXNB1, POC1A, PPM1M, PRKAR2A, PRKCD, PRSS50, PTH1R, PTPN23, QRICH1, RAD54L2, RASSF1, RBM15B, RBM5, RBM6, RFT1, RHOA, RNF123, RPL29, RRP9, RTP3, SCAP, SEMA3B, SEMA3F, SEMA3G, SETD2, SFMBT1, SHISA5, SLC25A20, SLC26A6, SLC38A3, SMARCC1, SPCS1, SPINK8, STAB1, STIMATE, STIMATE-MUSTN1, TCTA, TEX264, TKT, TLR9, TMA7, TMEM115, TMEM89, TMIE, TNNC1, TRAIP, TREX1, TUSC2, TWF2, UBA7, UCN2, UQCC5, UQCRC1, USP19, USP4, WDR6, WDR82, ZMYND10, ZNF589
Column: CTM2-12-e670-s001.xls-Table_S3-Unnamed_66
Caption: 7377 genes, and 5451 synonymous somatic mutations were identified in 3740 genes (supplementary Table **S1**)  Supporting Information  Click here for additional data file

Genes (41): ADGRB3, B3GAT2, BCKDHB, CD109, CDC50A, CGAS, COL12A1, COL19A1, COL9A1, COX7A2, DDX43, DPPA5, EEF1A1, ELOVL4, EYS, FAM135A, FILIP1, HMGN3, HTR1B, IMPG1, IRAK1BP1, KCNQ5, KHDC1, KHDC1L, KHDC3L, LCA5, LMBRD1, MEI4, MTO1, MYO6, OGFRL1, OOEP, PHIP, RIMS1, SDHAF4, SENP6, SH3BGRL2, SLC17A5, SMAP1, TENT5A, TTK
Column: CTM2-12-e670-s001.xls-Table_S3-Unnamed_67
Caption: 7377 genes, and 5451 synonymous somatic mutations were identified in 3740 genes (supplementary Table **S1**)  Supporting Information  Click here for additional data file

Genes (100): ACER2, ADAMTSL1, AK3, BNC2, BRD10, C9orf72, CAAP1, CCDC171, CD274, CDC37L1, CDKN2A, CDKN2B, CER1, CNTLN, DENND4C, DMAC1, DMRT1, DMRT2, DMRT3, DMRTA1, DOCK8, ELAVL2, EQTN, ERMP1, FOCAD, FOXD4, FREM1, GLDC, GLIS3, HACD4, HAUS6, IFNA1, IFNA10, IFNA13, IFNA14, IFNA16, IFNA17, IFNA2, IFNA21, IFNA4, IFNA5, IFNA6, IFNA7, IFNA8, IFNB1, IFNE, IFNK, IFNW1, IFT74, IL33, INSL4, INSL6, IZUMO3, JAK2, KANK1, KCNV2, KDM4C, KLHL9, LINGO2, LRRC19, LURAP1L, MLANA, MLLT3, MOB3B, MPDZ, MTAP, NFIB, PDCD1LG2, PLAA, PLGRKT, PLIN2, PLPP6, PSIP1, PTPRD, PUM3, RANBP6, RCL1, RFX3, RIC1, RLN1, RLN2, RPS6, RRAGA, SAXO1, SH3GL2, SLC1A1, SLC24A2, SMARCA2, SNAPC3, SPATA6L, TEK, TPD52L3, TTC39B, TUSC1, TYRP1, UHRF2, VLDLR, WASHC1, ZDHHC21, ZNG1A
Column: CTM2-12-e670-s001.xls-Table_S3-Unnamed_69
Caption: 7377 genes, and 5451 synonymous somatic mutations were identified in 3740 genes (supplementary Table **S1**)  Supporting Information  Click here for additional data file

Genes (1027): A4GNT, AADAC, AADACL2, ABCC5, ABCF3, ABHD10, ABHD14A, ABHD14A-ACY1, ABHD14B, ABHD5, ABHD6, ABI3BP, ABTB1, ACAA1, ACAD11, ACAD9, ACAP2, ACKR2, ACKR4, ACOX2, ACP3, ACTL6A, ACTR8, ACTRT3, ACVR2B, ACY1, ADAMTS9, ADCY5, ADGRG7, ADIPOQ, ADPRH, AGTR1, AHSG, ALAS1, ALCAM, ALDH1L1, ALG1L2, ALG3, ALS2CL, AMIGO3, AMOTL2, AMT, ANAPC13, ANKRD28, ANKUB1, ANO10, AP2M1, APEH, APOD, APPL1, ARF4, ARGFX, ARHGAP31, ARHGEF26, ARHGEF3, ARIH2, ARL13B, ARL14, ARL6, ARL6IP5, ARL8B, ARMC8, ARPC4, ARPC4-TTLL3, ARPP21, ASB14, ASTE1, ATG3, ATG7, ATP11B, ATP13A3, ATP13A4, ATP13A5, ATP1B3, ATP2B2, ATP2C1, ATP6V1A, ATR, ATRIP, ATXN7, AZI2, B3GALNT1, B3GNT5, B4GALT4, BAP1, BBX, BCHE, BCL6, BDH1, BFSP2, BHLHE40, BOC, BRK1, BRPF1, BSN, BTD, BTLA, C3orf18, C3orf22, C3orf38, C3orf49, C3orf52, C3orf62, C3orf70, C3orf80, CACNA1D, CACNA2D2, CACNA2D3, CADM2, CADPS, CAMK1, CAMK2N2, CAMKV, CAMP, CAND2, CAPN7, CASR, CAV3, CBLB, CCDC12, CCDC13, CCDC14, CCDC174, CCDC191, CCDC39, CCDC50, CCDC51, CCDC54, CCDC66, CCDC71, CCDC80, CCK, CCNL1, CCR1, CCR2, CCR3, CCR4, CCR5, CCR8, CCR9, CCRL2, CD200, CD200R1, CD200R1L, CD47, CD80, CD86, CD96, CDC25A, CDCP1, CDHR4, CDV3, CELSR3, CEP15, CEP19, CEP63, CEP70, CEP97, CFAP100, CFAP20DC, CFAP44, CFAP91, CFAP92, CGGBP1, CHCHD4, CHCHD6, CHDH, CHL1, CHMP2B, CHRD, CHST13, CHST2, CIDEC, CIMIP7, CIP2A, CISH, CLASP2, CLCN2, CLDN1, CLDN11, CLDN16, CLDN18, CLDND1, CLEC3B, CLRN1, CLSTN2, CMC1, CMSS1, CMTM6, CMTM7, CMTM8, CNBP, CNOT10, CNTN3, CNTN4, CNTN6, COL6A5, COL6A6, COL7A1, COL8A1, COLQ, COMMD2, COPB2, COPG1, COX17, CP, CPA3, CPB1, CPN2, CPNE4, CPNE9, CPOX, CRBN, CRELD1, CRIPTO, CRTAP, CRYBG3, CRYGS, CSPG5, CSRNP1, CSTA, CTDSPL, CTNNB1, CX3CR1, CXCR6, CYB561D2, CYP8B1, DAG1, DALRD3, DAZL, DBR1, DCAF1, DCBLD2, DCLK3, DCP1A, DCUN1D1, DENND6A, DGKG, DHFR2, DHX30, DHX36, DIPK2A, DLEC1, DLG1, DNAH1, DNAH12, DNAJB11, DNAJB8, DNAJC13, DNAJC19, DNASE1L3, DOCK3, DPH3, DPPA2, DPPA4, DRC9, DRD3, DTX3L, DUSP7, DVL3, DYNC1LI1, DYNLT2B, DZIP1L, DZIP3, EAF1, EAF2, EBLN2, ECE2, ECT2, EDEM1, EEFSEC, EFCAB12, EFCC1, EFHB, EHHADH, EIF1B, EIF2A, EIF2B5, EIF4A2, EIF4E3, EIF4G1, EIF5A2, ELP6, EMC3, ENTPD3, EOGT, EOMES, EPHA3, EPHA6, EPHB1, EPHB3, EPM2AIP1, ERC2, ERICH6, ESYT3, ETV5, EXOG, EXOSC7, FAIM, FAM107A, FAM131A, FAM162A, FAM194C, FAM3D, FAM43A, FANCD2, FANCD2OS, FBLN2, FBXL2, FBXO40, FBXO45, FBXW12, FETUB, FEZF2, FGD5, FGF12, FHIT, FILIP1L, FLNB, FNDC3B, FOXL2, FOXL2NB, FOXP1, FRG2C, FRMD4B, FSTL1, FXR1, FYCO1, FYTTD1, GABRR3, GADL1, GALNT15, GAP43, GASK1A, GATA2, GBE1, GCSAM, GFM1, GHRL, GHSR, GK5, GLB1, GLT8D1, GLYCTK, GMNC, GMPPB, GMPS, GNAI2, GNAT1, GNB4, GNL3, GOLGA4, GOLGB1, GOLIM4, GORASP1, GP5, GP9, GPD1L, GPR149, GPR15, GPR156, GPR160, GPR171, GPR27, GPR62, GPR87, GPX1, GRAMD1C, GRIP2, GRK7, GRM2, GRM7, GSK3B, GTF2E1, GTPBP8, GUCA1C, GXYLT2, GYG1, H1-10, H1-8, HACD2, HACL1, HCLS1, HDAC11, HEG1, HEMK1, HES1, HESX1, HGD, HHATL, HHLA2, HIGD1A, HLTF, HMCES, HPS3, HRG, HRH1, HSPBAP1, HTR1F, HTR3C, HTR3D, HTR3E, HYAL1, HYAL2, HYAL3, IFRD2, IFT122, IFT57, IFT80, IGF2BP2, IGSF10, IGSF11, IHO1, IL12A, IL17RB, IL17RC, IL17RD, IL17RE, IL1RAP, IL20RB, IL5RA, ILDR1, IMPDH2, IMPG2, INKA1, IP6K1, IP6K2, IQCB1, IQCF1, IQCF2, IQCF3, IQCF5, IQCF6, IQCJ, IQCJ-SCHIP1, IQSEC1, IRAK2, ISY1, ISY1-RAB43, ITGA9, ITGB5, ITIH1, ITIH3, ITIH4, ITPR1, JAGN1, KALRN, KAT2B, KBTBD12, KBTBD8, KCNAB1, KCNH8, KCNMB2, KCNMB3, KCTD6, KIAA1143, KIF15, KIF9, KLF15, KLHDC8B, KLHL18, KLHL24, KLHL40, KLHL6, KNG1, KPNA1, KPNA4, KRABD1, KY, LAMB2, LAMP3, LARS2, LEKR1, LHFPL4, LIMD1, LIPH, LMCD1, LMLN, LMOD3, LNP1, LPP, LRCH3, LRIG1, LRRC15, LRRC2, LRRC31, LRRC34, LRRC3B, LRRC58, LRRFIP2, LRRIQ4, LRRN1, LRTM1, LSAMP, LSG1, LSM3, LSMEM2, LTF, LXN, LYZL4, LZTFL1, MAGEF1, MAGI1, MANF, MAP3K13, MAP4, MAP6D1, MAPKAPK3, MASP1, MB21D2, MBD4, MBNL1, MCCC1, MCF2L2, MCM2, MECOM, MED12L, MELTF, METTL6, MFN1, MFSD1, MGLL, MISO1, MITF, MIX23, MKRN2, MKRN2OS, MLF1, MLH1, MME, MOBP, MON1A, MORC1, MRAS, MRPL3, MRPL47, MRPS22, MRPS25, MSL2, MST1, MST1R, MTMR14, MUC13, MUC20, MUC4, MUSTN1, MYD88, MYH15, MYL3, MYLK, MYNN, MYRIP, NAA50, NAALADL2, NBEAL2, NCBP2, NCBP2AS2, NCEH1, NCK1, NCKIPSD, NDUFAF3, NDUFB4, NDUFB5, NECTIN3, NEK10, NEK11, NEK4, NFKBIZ, NGLY1, NICN1, NISCH, NIT2, NKIRAS1, NKTR, NLGN1, NMD3, NME6, NME9, NMNAT3, NPHP3, NPRL2, NR1D2, NR1I2, NR2C2, NRROS, NSUN3, NT5DC2, NUDT16, NUP210, NXPE3, OGG1, OPA1, OR5AC2, OR5H1, OR5H14, OR5H15, OR5H2, OR5H6, OR5K1, OR5K2, OR5K3, OR5K4, OSBPL10, OSBPL11, OSTN, OTOL1, OXNAD1, OXSM, OXSR1, OXTR, P2RY1, P2RY12, P2RY13, P2RY14, P3H2, P4HTM, PAK2, PAQR9, PARL, PARP14, PARP15, PARP3, PARP9, PBRM1, PCBP4, PCCB, PCNP, PCOLCE2, PCYT1A, PDCD10, PDCD6IP, PDE12, PDHB, PDIA5, PDZRN3, PEX5L, PFKFB4, PFN2, PHC3, PHF7, PHLDB2, PIGX, PIGZ, PIK3CA, PIK3CB, PIK3R4, PLA1A, PLAAT1, PLCD1, PLCH1, PLCL2, PLCXD2, PLD1, PLOD2, PLS1, PLSCR1, PLSCR2, PLSCR4, PLSCR5, PLXNA1, PLXNB1, PLXND1, POC1A, PODXL2, POGLUT1, POLQ, POLR2H, POMGNT2, POPDC2, POU1F1, PP2D1, PPARG, PPM1L, PPM1M, PPP1R2, PPP2R3A, PPP4R2, PRICKLE2, PRKAR2A, PRKCD, PRKCI, PROK2, PROS1, PRR23A, PRR23B, PRR23C, PRR23E, PRRT3, PRSS50, PSMD2, PSMD6, PTH1R, PTPN23, PTPRG, PTX3, PXK, PXYLP1, PYDC2, QRICH1, QTRT2, RAB43, RAB5A, RAB6B, RAB7A, RABL3, RAD18, RAD54L2, RAF1, RAP2B, RARB, RARRES1, RASA2, RASSF1, RBM15B, RBM5, RBM6, RBMS3, RBP1, RBP2, RBSN, RETNLB, RFC4, RFT1, RFTN1, RHO, RHOA, RIOX2, RMP64, RNF123, RNF13, RNF168, RNF7, ROBO1, ROBO2, ROPN1, ROPN1B, RPL14, RPL15, RPL22L1, RPL24, RPL29, RPL32, RPL35A, RPL39L, RPN1, RPP14, RPSA, RPUSD3, RRP9, RSRC1, RTP1, RTP2, RTP3, RTP4, RUBCN, RUVBL1, RYBP, RYK, SACM1L, SAMD7, SATB1, SCAP, SCHIP1, SCN10A, SCN11A, SCN5A, SEC13, SEC22A, SEC22C, SEC61A1, SEC62, SELENOK, SELENOT, SEMA3B, SEMA3F, SEMA3G, SEMA5B, SENP2, SENP5, SENP7, SERP1, SERPINI1, SERPINI2, SETD2, SETD5, SETMAR, SFMBT1, SGO1, SH3BP5, SHISA5, SHOX2, SHQ1, SI, SIAH2, SIDT1, SKIL, SLC12A8, SLC15A2, SLC22A13, SLC22A14, SLC25A20, SLC25A26, SLC25A36, SLC25A38, SLC26A6, SLC2A2, SLC33A1, SLC35A5, SLC35G2, SLC38A3, SLC41A3, SLC49A4, SLC4A7, SLC51A, SLC6A1, SLC6A11, SLC6A20, SLC6A6, SLC7A14, SLC9A9, SLC9C1, SLCO2A1, SLITRK3, SLMAP, SMARCC1, SMC4, SMCO1, SNRK, SNTN, SNX4, SOX14, SOX2, SPATA12, SPATA16, SPCS1, SPICE1, SPINK8, SPSB4, SPTSSB, SRGAP3, SRPRB, SS18L2, SSR3, SST, SSUH2, ST3GAL6, ST6GAL1, STAB1, STAC, STAG1, STIMATE, STIMATE-MUSTN1, STT3B, STX19, STXBP5L, SUCLG2, SUCNR1, SUMF1, SUSD5, SYN2, SYNPR, TADA3, TAFA1, TAFA4, TAGLN3, TAMM41, TASOR, TATDN2, TBC1D23, TBC1D5, TBCCD1, TBL1XR1, TCAIM, TCTA, TEX264, TEX55, TF, TFDP2, TFG, TFRC, TGFBR2, TGM4, THOC7, THPO, THRB, THUMPD3, TIGIT, TIMMDC1, TIMP4, TIPARP, TKT, TLR9, TM4SF1, TM4SF18, TM4SF19, TM4SF4, TMA7, TMCC1, TMEM108, TMEM115, TMEM158, TMEM207, TMEM212, TMEM39A, TMEM40, TMEM41A, TMEM42, TMEM43, TMEM44, TMEM45A, TMEM89, TMF1, TMIE, TMPPE, TMPRSS7, TNFSF10, TNIK, TNK2, TNNC1, TOMM70, TOP2B, TOPAZ1, TOPBP1, TP63, TPRA1, TPRG1, TRA2B, TRAIP, TRAK1, TRANK1, TRAT1, TREX1, TRH, TRIM42, TRIM59, TRIM71, TRMT10C, TRNT1, TRPC1, TSC22D2, TSEN2, TTC14, TTC21A, TTLL3, TUSC2, TWF2, TXNRD3, U2SURP, UBA3, UBA5, UBA7, UBE2E1, UBE2E2, UBP1, UBXN7, UCN2, ULK4, UMPS, UPK1B, UQCC5, UQCRC1, UROC1, USF3, USP13, USP19, USP4, UTS2B, VEPH1, VGLL3, VGLL4, VHL, VILL, VIPR1, VPS8, VWA5B2, WDR48, WDR49, WDR53, WDR5B, WDR6, WDR82, WNT5A, WNT7A, WWTR1, XCR1, XIRP1, XPC, XRN1, XXYLT1, XYLB, YEATS2, ZBBX, ZBED2, ZBTB11, ZBTB20, ZBTB38, ZBTB47, ZCWPW2, ZDHHC19, ZDHHC23, ZDHHC3, ZIC1, ZIC4, ZKSCAN7, ZMAT3, ZMYND10, ZNF148, ZNF197, ZNF35, ZNF385D, ZNF445, ZNF501, ZNF502, ZNF589, ZNF619, ZNF620, ZNF621, ZNF639, ZNF654, ZNF660, ZNF662, ZNF717, ZNF80, ZNF852, ZNF860, ZPLD1, ZXDC
Column: CTM2-12-e670-s001.xls-Table_S3-Unnamed_70
Caption: 7377 genes, and 5451 synonymous somatic mutations were identified in 3740 genes (supplementary Table **S1**)  Supporting Information  Click here for additional data file

Paper: PMC8782496 (part 1 of 2)
